Paper: PMC11911456 (part 1 of 2)
Gene lists read by software from the paper's tables and supplementary files (Rummagene). Names were converted to human gene symbols, whatever the organism studied; row order is not kept.

Column: 41420_2025_Article_2382.nxml-Table_1-Protein
Genes (18): KEAP1, FANCI, TEAD1, HUS1, DCAF1, CEBPB, NPM1, TPT1, TTI1, CDC73, CUL3, ARID2, ATRX, AP1B1, TELO2, RNF20, UHRF2, ERCC2

Column: 41420_2025_Article_2382.nxml-Table_1-Gene
Genes (24): CEBPB, TERF2IP, ATRX, ERCC2, FANCI, RPA3, NPM1, CDC73, NMRAL1, TPT1, DCAF1, FANCD2, AP1B1, SQSTM1, ARID2, CUL3, UHRF2, TTI1, TELO2, HUS1, POLD1, RNF20, KEAP1, TEAD1

Column: 41420_2025_2382_MOESM3_ESM.xlsx-volcano_Cvs35D-protein_NAME
Genes (2042): CPT1C, COX20, DERA, NELFB, RND3, ENSA, WDR44, TPM2, BAG6, SUMF2, MPI, RASA1, FAM3C, ORC4, BRCC3, GIT1, GCDH, P4HB, RUFY1, PREP, MARK3, THOP1, LAS1L, PFDN5, NQO2, ELP1, CCDC9, AAAS, TMED7, ARL1, BCAT2, NUCB2, TPM4, RBM4, NUBP1, ACOT2, CAPG, ERMP1, RAP1B, PRPS1, CHTOP, ABCF1, UGT8, ACYP2, PSMD4, HACD3, NUP35, THYN1, UQCR10, GRSF1, SBDS, PAK2, FXR1, SRSF1, DOCK5, KPNB1, PGAM5, FLNB, DDAH1, SRC, AHCTF1, ACOT7, LMBRD1, APH1A, DDB2, CSDE1, SMG1, UTP15, UFSP2, TXNL1, TSN, FAS, CALU, GOSR1, PNO1, PKP2, IPO8, PDCD4, TRRAP, NUP58, MOGS, TWF1, PPIA, PAK1, ACOX1, NOP2, SPIN1, NTMT1, MYD88, PANK4, PSMD5, OAS2, PBDC1, NUF2, NUCKS1, PPP1R12A, OTUD4, LAGE3, VAMP7, ATR, REPS1, CCZ1, SELENOO, GNE, SPTBN1, SARNP, NEMF, IPO9, ARAP1, MOB1B, PCM1, CCNT1, CD59, EXOC8, MBNL1, LSR, VPS18, ESYT2, CCNY, TEAD4, BOLA2, RPIA, SND1, PRPF31, QSOX2, MPP7, PLCD3, AKT1, GSTP1, PPM1A, UQCRQ, CUL4B, PDCD6, BST2, CDC37, HTT, SACM1L, BMS1, XRCC5, EEF1D, WDR36, P3H1, EHD4, HNRNPL, NSRP1, RALY, ITM2B, TTC19, SNRPD3, CRIP2, MECP2, MCCC1, CDK6, TRIOBP, RIF1, SFXN3, NME1, PSPC1, BCCIP, PDIA4, RAI14, CASP2, SLC30A1, H1-10, TACC2, PSMD9, NUBPL, FGD3, SRPK1, HNRNPF, DNPH1, UBR1, SRSF7, SP100, SEPHS2, EIPR1, TERF2, KIFBP, STK26, TOE1, ABCB7, TRIO, PHPT1, HACD2, HNRNPK, SEC62, MCM7, CNNM4, RTF1, WDR91, DCAF1, HMGB1, PHC3, RALA, ILF2, SMC2, FLOT2, TMA7, EIF3G, OSTF1, TBCD, TOP2B, SLMAP, PSMD3, DDX18, PLIN3, TPD52L2, COG4, IMP4, LSM2, EIF3D, UTP4, LIMA1, PREB, CMC2, PALM2AKAP2, SLTM, NUP85, STT3B, NCOA5, RRAGA, DHRS9, EOGT, MED4, CERS2, AIMP2, GGCT, DDX42, RCL1, DPM3, TBL3, OGA, TRA2A, FMR1, AHCY, RBM17, MAEA, HEXB, SRSF3, PLK1, PCNP, EFHD2, MTCH2, HERC5, PPP1CA, AASS, EIF3B, LARP7, DIP2B, ESF1, ALDOA, ADH5, CRIPT, BUB3, LASP1, IDH3B, COPE, DRG2, DAAM1, NLRX1, SDHB, CSTF3, MED23, TARBP2, SNTB2, EIF3F, GAR1, EIF2A, TMOD3, SRSF2, CPNE1, MYG1, POF1B, ANXA1, VPS35, TPBG, APEX1, SMTN, STK4, FRMD6, ABCF2, MAZ, UBE2A, GRB2, SYNM, PHIP, HADHB, OASL, SHPK, RAB10, NFKBIA, DHX57, CMBL, CCDC51, HADHA, HMGA2, EXOC3, C6orf58, MAP2, COPG2, ROCK1, MLLT1, MET, NOMO2, OXSM, MYH10, NCK1, BAX, QDPR, UBR5, PMVK, ABCE1, SMC1A, UPP1, TUFM, URB2, ACBD3, PSME2, MTG1, VTA1, LY75, CPSF3, PRDX4, NUMB, HCFC1, TMA16, PLRG1, PPIB, KNTC1, G3BP1, TMED2, MDC1, MRI1, PYGL, CSN3, PSMG2, SNX4, EHF, DHX37, ICMT, B3GALT4, CLIP1, CAV1, LTN1, PPIL1, SUMO2, CENPU, COPS4, ACTN1, EIF1, ATP5PO, PTK2B, U2SURP, SPAG1, WDR26, TFB1M, MPRIP, PBRM1, GPN1, CLU, ALDH2, ILK, EIF3M, DCTN2, STUB1, SCYL1, RAB7A, GABPA, CALD1, EMC7, VDAC1, EIF2D, POLR1D, NUP98, SRSF4, ADNP, GSK3B, CHERP, CARF, SUPT6H, CSE1L, CPSF6, IFRD1, ATG9A, IDH3G, RACK1, PAWR, LARP4, DDTL, EBP, FKBP3, TIMM44, GPRC5A, SLC44A1, TAOK3, SET, POLR2B, DDX23, FDPS, POP7, ACACA, PTMA, RBM27, MT-CYB, UHRF2, KLC3, EED, TMX3, N4BP1, PCNA, DDX3X, MYO9B, NDE1, IPO4, CUL3, EGFR, RTCA, CUL5, FUBP3, GALE, EMD, SNX12, AIDA, PALLD, DDX6, P4HA2, IDI1, ERCC2, PRMT1, MYO10, MANF, TELO2, RNF31, MGLL, DDX46, FAT1, MCTS1, TMCO1, RIGI, FADS1, DHX15, COPS5, NOL10, PYM1, AIP, PTGES2, DDAH2, ITPKC, MSMO1, RCOR1, IPO7, ELF1, MT1X, ARIH2, RFC4, EIF3J, CDC5L, PHF2, SRP14, TOMM40, P4HA1, LEMD3, POLDIP3, SNRPA, ATXN2, ATP5PF, SHC1, ITPA, DAB2, MTMR6, EXOC2, RAE1, CNBP, NFIA, SLIRP, RAB6A, FABP5, CHD4, RAB1B, SNX17, DSG3, NONO, ACY1, TAF15, DOCK7, SNW1, COX7C, RAB38, TRIR, MTX1, ZYX, UFL1, G3BP2, DDX54, TRIP4, EYA3, CAND1, PRORP, CERS6, KEAP1, FOSL1, TGM2, NOLC1, CASP4, CEBPB, STRAP, CNN2, IFI30, ABCD3, KIAA1217, BAZ1B, INTS5, ALG2, STT3A, KDSR, RBBP4, HSDL2, BRAT1, GSTM3, RAB5B, ATOX1, MLEC, FSCN1, CZIB, MBOAT7, TNPO2, CCNL1, TMX1, TXNRD2, PTBP3, GPX1, HMGA1, RBBP7, SAE1, MARK2, TRNT1, ACAP2, STX16, CDC40, FCHO2, NPM3, AAK1, SLC44A2, ACSF3, PRG4, CDC23, ABI2, COASY, SYK, VPS4A, LAD1, WLS, LYAR, RGS11, GNL3, TRIP6, ASNS, IAH1, ERAP2, HUWE1, STAT6, CYCS, ACTB, STAT1, STX17, RPA2, CHD3, ATRX, THOC6, WDR82, SUMO3, MGST3, VRK1, DHX36, BAG2, NIT2, ELOB, CALM2, DAPK3, TRMT1, CALR, DDX55, VIPAS39, NASP, TIPRL, WDR33, MTPAP, NUSAP1, AGRN, MST1R, MLKL, DHX30, MTX2, MYCBP, EXOC4, STK10, DHX29, DKC1, MCFD2, TRMT1L, FERMT3, HMGB3, AJUBA, CASP1, KIF2C, COX6C, PDCL3, CLINT1, BRD4, RBMX, VPS11, ATAD1, ACSL5, MYH14, VBP1, MMAB, INTS7, CTCF, ANK3, SF3B3, H1-0, WAC, RNF25, RAC1, ZFR, MYO6, PPME1, GOPC, TRAF2, PGM2, MTCH1, NPTN, SRSF6, KIF4A, SPCS2, RAB23, RAB21, TANC1, ITCH, ADPGK, BCAS2, LAMA5, SLC25A15, RHEB, SGPL1, TSFM, PPP4R4, IL1A, TRAPPC14, PIGS, STX12, HNRNPM, UBE3A, SQOR, TSR1, SCEL, PDCD5, AHSA1, KNL1, RAB35, LRWD1, OAT, UBE3C, TMED3, XRCC6, TRIP10, IGFBP6, PLCB3, HMGCL, NUP50, PIGT, RIC8A, MCMBP, EIF3K, FRRS1, LBR, MTM1, SUPT5H, NOP16, ZMYM4, RAP1GDS1, MEMO1, VDAC2, PTPRE, IRAK1, MT-CO2, MAVS, AURKB, VAT1, CIRBP, RAP1A, AQR, MTMR1, SRP54, GLRX3, WDR3, AVL9, SON, PRPF19, MMS19, IREB2, GANAB, TPP1, TIMM29, MX1, PPIE, PHC2, MGST1, DDX60, RBM25, PPP4R1, EIF3E, DCAF8, PEX14, RO60, RDH14, GIPC3, ADD1, AP2S1, AKT2, PTS, TYW3, IFIT1, GNA15, CBL, RBM26, REEP5, GRB7, AP1G2, PGAM1, HK2, PPIH, NAGK, PGK1, DDX52, CDC42, SF3A3, IFIH1, NEDD8, AMPD2, INF2, STX4, NDUFAF1, CDCP1, SGTA, FKBP4, ORC3, ELAVL1, ERBIN, SMARCB1, PRDX5, LMAN1, UQCRH, EDC3, PIN1, PDE12, TRABD, GMPR2, CPNE3, TNPO1, ECE1, SCYL2, P3H2, NMD3, C1QBP, DPH2, COPB2, PTGFRN, PLCG2, NDC80, PDXK, COPZ1, RCC1, BTAF1, KIF5B, HSPB8, PPCS, SCP2, CDK4, POP1, ZMPSTE24, PUF60, HSD17B10, CARM1, CEBPZ, PGM1, DDX5, EMC2, DCTN4, GFPT1, HTR5A, HPF1, MBP, PDS5A, HDAC1, MOV10, HBS1L, NQO1, ACAA1, TPP2, PELO, HERC4, GNAI1, NDRG1, BICD2, TF, PPP6R1, SDF2, ALDOC, RMC1, MAK16, SORBS3, PUM2, SRSF9, TBCA, STK39, DCP1A, HMOX2, SURF4, CPSF2, CCPG1, NSA2, UBA6, CD109, TRMT6, ISG15, PEG10, TSR3, UBA5, KCMF1, TIAL1, MFN1, H2AZ1, UQCRC1, NFS1, DDX20, FHL2, RPRD2, ALG6, OXR1, PARVA, PARK7, RTN3, TYRP1, HPRT1, EXOC1, XPO5, ISG20, MTREX, PPT1, CLPB, PPP4C, ARPIN, GPKOW, PLOD2, ERO1A, UBE2I, CTBP2, ACSL1, RBM14, BCAR3, ERCC3, CIP2A, PPWD1, PTGR1, VPS29, PIR, PLLP, NELFE, NUDC, PFDN4, PHB1, CYRIB, HAGH, SUDS3, KIF2A, SNX2, ECT2, SAR1B, ACTN4, SSU72, ARF6, SNX9, CSTF1, PFDN6, DPP9, RPN2, TOP3B, NOMO1, SLC30A7, HNRNPU, CDC20, PGM3, UCHL3, PON2, DDB1, CCAR2, LCN2, OSBP, FLNA, AP1M2, TOP1, VMP1, ATF7, RHOA, PSMG1, AP2B1, MAPK1, SCRIB, TTC9C, GHITM, RRP15, TSNAX, PLOD1, GNS, CETN2, UBA1, CSK, SCO1, EVPL, SFXN1, MESD, CD2AP, BIRC6, RBBP6, LLPH, RFC1, PYGB, PSMD6, SDC4, ZNF84, GCC2, NME2, CSRP1, TOMM34, RSAD2, ANXA5, MCM4, PRPS2, SCAF8, RBM19, PABPC4, ALG13, GCN1, DCAF7, PATJ, EIF3L, TP53RK, COPA, SNX18, IFIT2, BROX, DGKA, MCM3, CYB5A, PKN2, SRPRB, CLIC4, COPB1, UBR4, APTX, REL, UPF1, BZW1, FUBP1, GOLM1, SYPL1, PPP2R1A, DDX24, PCBP1, AAMP, ABHD2, PSMD7, WASL, RAB18, ADPRS, STAU1, RAD21, PPIL4, APEH, ASF1B, SRP72, PTBP1, STAG2, CDC16, DSC3, FUS, GET4, CBX5, PA2G4, RRP12, PRDX6, LUZP1, PPID, RTRAF, RMDN3, RNF40, RER1, G6PD, SF3A2, DDI2, SMC3, NUB1, ASCC2, TSEN34, S100P, DOCK4, ANXA13, XPO7, DECR1, TTI2, LGMN, DDX21, HDHD5, HARS1, CMTR1, PAFAH1B1, ITGAM, AGK, DHX38, KRI1, NOP10, FNTA, DDX41, COG5, CBX3, NHP2, FAF2, ELMO3, SF3B1, NCBP1, GGH, ALCAM, GNPNAT1, CDC73, ALDH18A1, TRIM28, SUGP1, GBP6, GNAI3, PRDX1, PSMD2, NUCB1, HIBCH, NPC1, TWF2, CCAR1, HEBP1, ITPR3, NCEH1, ARF5, FRYL, HK1, PTCD3, PSIP1, THOC2, SMC4, RAPH1, SCRN3, SUN2, MATR3, DEK, CYB5B, OAS3, EBNA1BP2, OLA1, CLPX, PCDH1, RAB2A, AGL, ACSS2, NSMCE3, GET3, OTUB1, RIOX2, ADAR, LRBA, EPN1, APOO, LDHB, IPO5, UTP23, ITPK1, NRBP1, DNM2, TOM1, MTHFS, PRAG1, KIF3A, DIS3, MRPL58, GNA11, ZC3H4, MBD3, COG7, KHSRP, COTL1, OCRL, UBE2O, SKIC2, STIM1, PYCR2, TRIP12, IFIT5, SF3B6, TNPO3, BCAR1, SFPQ, MLH1, MEAK7, XPOT, NAA10, DDX50, ATP6AP2, CKAP2, UCHL5, STAM, ATP6V0C, KIF1B, PSME1, YAP1, HYOU1, EAPP, HSF1, PML, RCC1L, RBM12, STMN1, GSTK1, NOP56, CDC42BPB, CPT2, SLFN5, POLR2C, AGPS, MROH1, STON2, NOP14, SCRN1, SPAG9, RGS10, CUL2, RPF2, MED14, EPHA2, PARD3, WDR12, YKT6, THOC5, PELP1, TRADD, MED31, TUBGCP4, NOL6, ANK1, CASP3, DPM1, ELOF1, ODR4, PUM3, MFN2, RBM7, PEX19, CDIPT, MED24, STRN, SPG7, RBM34, PVR, SRRM1, SNF8, DCTN1, NACC1, KTN1, OAS1, RUNX1, NMT1, RPAP3, VPS25, NSUN2, PLPP2, LIMS1, SMNDC1, RBM3, NIPBL, GYS1, CKAP5, EDF1, SPRY4, QTRT2, DDX27, TLN2, CDK1, WDR70, INTS12, DNMT1, NAA25, MIPEP, AGO2, MRE11, DNM1L, TPR, ATXN10, SNRPD2, TRMT11, WAPL, EEF1G, PEBP1, TLN1, PKP3, DHRS1, LZIC, SAMD9, POP4, MLF2, ACSL4, TAF6L, IDH3A, PSMD8, CTR9, CDK5, TKT, PMM2, UBXN7, ECM1, PIN4, RFX1, HEXA, STK3, HSPA9, NDC1, IL18, PUS7, OGT, LAMP2, ORC2, FNBP4, UBE2K, BCAM, ERH, SNRPD1, SP3, UBL7, MAPDA, POLR1C, VPS45, PNPT1, HMGB2, MTPN, MYOF, CHD1L, TFRC, CGAS, HUS1, IGF2R, RBM10, SPC24, ASCC3, PARP1, PHAX, CDK2, VAPA, LDLR, DBNL, RHOC, UBR7, ANXA4, PLOD3, TBCB, SRP19, ACLY, MYL6, CDK12, CASP7, NCDN, FOXK1, DLG3, ZW10, DOCK6, NOC4L, PANX1, FBXO3, SPCS1, KRR1, GSDME, CAB39, CTSA, TIA1, ACTC1, NOB1, AATF, CPSF7, CRKL, GNAQ, ATP6V1F, KTI12, SEC13, DUS2, ESYT1, AP1G1, CMTR2, MCL1, RRAS, PLEC, TBK1, TBL2, EIF3H, FMNL2, C1orf116, KCTD5, PPOX, NAA15, TPD52L1, TEAD1, RRAGC, KIF11, POGZ, STK38, VPS50, ARPC5, CUL1, IMPA1, ARCN1, VPS53, HSPB1, EHMT1, TIMP1, SLC25A10, NEK9, CMC1, TUFT1, EWSR1, RB1, ARFGEF1, FNTB, COG3, PTTG1, NFKB2, RAB5C, ATG3, RTN4, GNAI2, RTF2, FGD4, CRLF3, BAG3, MAIP1, UBA3, ILKAP, ECI2, GSTO1, LAMB1, RPE, TMLHE, GSX1, EPS15, HM13, PHKG2, RNPS1, BRD3, CDC26, SRP68, EEFSEC, WDR77, PRKDC, PFDN2, TECR, ANXA3, HDGF, TXNRD1, PURB, MSH3, FKBP2, PLCH2, RAB8A, RNF20, UGDH, TFCP2, TFG, MRTO4, CNOT9, EPPK1, UQCRC2, PPP1CB, UAP1, OXSR1, GMEB2, SDHA, BZW2, PWP2, EMC1, DDX56, PTH, DHRS7, STX5, NOP9, HACL2, IST1, NCBP3, AP3D1, LETM1, DHRS4, NDRG3, ARF1, ABI1, CCT6A, MGMT, SF3B5, HNRNPD, NSDHL, UMPS, EIF1B, PBK, GAK, OSGEP, PAK4, RFC5, SSBP1, MYO1B, MYH9, GIPC1, GGA2, CSRP2, NAA50, EMG1, RCC2, PTMS, DDX47, SSRP1, GSTZ1, PTK2, NEDD4, RCN2, APMAP, ACSF2, ULBP2, SCFD1, XRCC1, AGFG1, GOSR2, BANP, MAP1S, DHX9, LSM1, AP1S1, TKFC, DLD, DLG1, DSG2, LAMA3, EHBP1, EEF1B2, EIF3A, LSM8, WDR46, NBN, UQCC1, RAB14, RIOK3, HPS6, PPP1R12B, ACAT1, POLR2L, HCLS1, RAB1A, SF3A1, ZFPL1, IVD, EHD2, CDK7, COPG1, FKBP5, SRRM2, USF2, FKBP9, RBM28, UTP18, PRDX3, GRWD1, NR3C1, PCLAF, PPP6R3, HMGN2, UBTF, FOCAD, TAP2, NISCH, UNG, PPM1F, GNAS, RIPK1, SF3B2, DNAAF10, SETD3, NUTF2, PNPO, ERP44, STIP1, GRHPR, COMT, PPP5C, BLOC1S1, HLTF, RPA1, MCU, KIF23, MAGT1, GFM1, GID8, SKP1, FTO, NOL9, TUT7, CSNK2B, OSTC, STRN3, ACOT9, CHP1, ANXA11, GBP1, REXO4, FOSL2, ZNFX1, CWC22, DDX1, TRPM4, ERAP1, GCAT, MYO1E, RASAL2, OARD1, PDIA6, ETFB, KANK2, NUP43, AP2M1, AHR, PTPRK, TTC1, RRM1, PDIA3, CLCC1, AIMP1, MTA2, PRC1, KDM1A, ALYREF, CBR1, CFDP1, AP1M1, POLR3E, U2AF2, MSH6, JUNB, TXLNA, ANAPC5, WDR18, FBLN5, UBXN1, WDR1, RAB2B, RCN1, DDX17, IDE, COX5A, COQ9, CDK13, SKIC8, CNPY2, IFIT3, CHID1, MCM2, PROCR, PEA15, EXOC5, TACC3, MSH2, BID, MGAT2, TPM3, MIA2, TMX4, ANXA2, TACO1, TIMM9, EEA1, RHOT2, RDH11, RAN, COPS7A, YLPM1, JAG1, PSMG3, LDHA, SYAP1, SDC1, MTOR, MPHOSPH10, BTF3, DTX3L, AGO1, SYNE2, PUM1, VTI1A, APLP2, CAV2, NCLN, TLE4, ROCK2, GNPAT, KLC2, MCM5, RBM22, SYF2, TENT4B, EPHA1, EIF3C, ARL15, CNDP2, GUF1, CPT1A, MYO1C, FPGT, ATG7, RAB32, VWA8, KYNU, DHX16, ANLN, EEF1A1, SNX5, NAT10, DCUN1D1, UBQLN2, LRP1, FBXW11, UACA, PCSK9, SIN3A, SREK1, PTH2, BET1, UBE2S, NAA35, LAMB3, OXA1L, EIF3I, NRDC, PHGDH, RBM8A, MYO5A, LAMC2, WDR4, WDR55, KHNYN, CRK, CNOT1, ANXA7, CSN2, UBE2H, PCBP2, PRKRA, OGFR, BLMH, CD99, PPP4R2, MX2, PCID2, RBP1, RFC2, WDR59, PABPC1, VASP, UHRF1, CCNK, ERP29, RBP2, NPM1, FEN1, THOC3, RBM39, NOSIP, HDAC2, MTDH, PGP, SCLY, SYNC, RPAP1, CTBP1, TES, TOMM22, STK24, AIFM1, NAA38, ABCD2, UBE2Z, HDDC2, SBF1, ELP4, IPO11, ARMC6, CKAP4, PDP1, BLVRB, FLII, EPS8, FST, EXOC7, BRK1, KLC1, IGBP1, HNRNPR, CD9, SUN1, ILF3, ARAP3, CRIP1, DVL2, VPS4B, UTP20, HGS, ASAP1, NGDN, TMED5, HMGN1, STAT3, TOP2A, CLP1, NPLOC4, MISP, RTKN, TPD52, ECH1, FANCI, ARL8B, XRN1, DTD1, GMDS, ATP5MG, BCAP29, GTF2I, WDR11, NUP88, DCTD, NOP58, RHOG, NUP54, VAV2, STAU2, RRAS2, RIN1, PTPA, SMU1, NMI, NUDT21, TCEA1, ZC3HC1, PSMD1, HELZ2, RRP7A, VDAC3, PRDX2, HLA-A, LIN7A, XPO4, RPP30, CHD2, SSH3, LAMP1, PARP4, DOCK9, HOOK2, PDPR, ARID2, PTPRF, RAD50, STAP2, HOOK1, NUMA1, PSMF1, USO1, IRF6, TOR1B, ARPC2, SEC63, ENAH, EHD1, DNPEP, MAX, AP2A1, UBE2M, LMNA, RXRA, MON2, TPRKB, OPA1, BTBD9, ACSL3, RSF1, DCXR, TPX2, GTPBP4, MCM6, PHF6, LARP1, MCCC2, TPT1, SOAT1, TPMT, ELP2, RAC2, ALG5, CLIC1, EDC4, SNX1, RAB9A, NEK7, DOHH, DUS3L, CTU2, PATL1, MEPCE, AKAP9, XAB2, TRA2B, HAT1, ETFA, ETHE1, WDHD1, COQ5, VILL, ZMYM2, ELP3, RPL14, GATM, DUT, COPS6, CDV3, SAR1A, DPP3, MT-CO3, BAZ1A, ACADM, BANF1, AACS, FBXO22, SBNO1, TMF1, ASH2L, MEF2A, OPLAH, LPXN, AGR2, RPN1, CWF19L1, UFC1, ADK, SYMPK, ARMC8, TMED1, VPS36, STAT2, ASPH, AP1B1, TBCE, MYDGF, AIG1, RABL6, VCL, SRSF5, SNX27, ITSN1, DDOST, FRG1, PIGK, BAG5, NFKB1, ALDH5A1, RTCB, SLK, AHSG, API5, PSMG4, NCKAP1, ACADS, GPD2, MYO1D, PRPF3, INTS9, RFC3, BCAP31, FUT8, LRIF1, LMNB2, SULF2, UQCRB, PWP1, BUD31, BRD2, SKIC3, SMAD2, ZNRD2, MAP4, CAP1, LMAN2, COA3, POLR2A, MGAT1, MLST8, DFFA, MGME1, DCPH1, NUP37, DENR, TEP1, DOCK1, LSM4, EEF2, PPP1R13L, MAT2B, RRBP1, PNKP, AP3B1, ACAD9, ARPC4, WASF2, RBBP9, BPNT1, LYRM7, UQCC2, NSF, MORC2, TRAP1, MED22, TMTC3, WNK1, USP9X, ATG5, EMC8, WDR43, PMPCB, SART3, CAPZB, AFF4, LMO7, TJP2, NXN, DCPS, RIOK1, ZNF22, CPSF1, MACF1, TTI1, PDS5B, PSME3, MAU2, TFAM, AMD1, TIMM50, HSDL1, CASP6, RPP38, PKP1, SNX6, TEX10, NAMPT, HINT2, ECPAS, ABCF3, TRMT61A, GBF1, ADRM1, PPP6R2, HNRNPC, PPM1G, AP2A2, LRCH4, PDPK1, WDR6, PERP, RELCH, PDCD11, CRTAP, CORO7, AP3M1, ARPC3, MVP, COG6, PAIP1, ABCD1, SAFB, SAP18, CD44, XPO1, SCOC, COG2, SCN2A, SERPINB2, TRAF6, VPS16, VAC14, BASP1, FZD6, XRN2, ELOC, ZZEF1, AKAP8, ATP5PD, NIP7, BNIP2, LACTB, HINT1, UBE4B, CUL4A, FHL1, NUP93, CCDC6, NUP62, FLOT1, SRRT, PARN, NKRF, POLR2J, GTF2B, GLYR1, GMPPA, LMNB1, ESRP1, RALB, JAK1, ETV6, LPP, WBP11, POLR1F, ARL3, SRPRA, TAF6, PACS1, PHB2, RBM15, GLOD4, VAPB

Column: 41420_2025_2382_MOESM3_ESM.xlsx-up-_and_down-regulated_proteins-Gene_ID
Genes (543): KIF23, TTI1, NPTN, ANAPC5, EYA3, TMEM245, MRPS14, POLR1B, NDUFAF1, ARID1B, MLLT1, VPS13C, PGRMC2, NAP1L4, RETREG3, UBE2A, RBM28, MRPS33, LACTB, WAPL, ATL2, POMK, HUS1, TRIM33, PMPCB, STON2, GRK2, MRPS27, PERP, MRPS25, ELP4, NME6, MRPS30, NEK7, DCAF7, P4HA2, INTS7, ANP32E, PITRM1, KANK2, RMND5A, ARHGAP35, EXOSC10, ADD1, TJP2, MGME1, OTUD7B, ATP6V1A, NDUFA13, TCEAL4, MRPL44, SLC44A2, PRTFDC1, EMC1, PLPP2, ATG9A, DUS2, NDUFAB1, HEXA, PDPR, NDUFA6, CPOX, DBT, MRPL38, MPG, NOP14, PPFIBP1, POGZ, KHNYN, ATP6V1F, RPUSD4, APOO, LRRC40, NUCKS1, PHIP, KPNA2, CKB, CARS2, ELMO3, HADHB, MVK, NDUFV3, MTPAP, MED31, DECR1, DERA, KTI12, ACO1, COQ5, YAP1, NDUFV1, CDK2, ITFG1, RIN1, POLR1F, FLAD1, COX5A, VWA8, FASTKD4, ZBTB7A, PCM1, AKAP13, SH3BGRL, OXSR1, MMAB, MRPS34, ARL3, ITGAV, ERCC2, APTX, DOCK9, FANCI, GSR, SMARCAD1, GGA2, INTS15, FADS1, PAFAH1B2, MRPL21, MRPL27, PSMB4, NDUFB10, TFB1M, COMMD3, CYP4F12, COMMD9, POLD1, HTATSF1, DHX30, SPG7, MRPL51, SPOUT1, NFS1, DIABLO, GALNT2, DCAF8, NDUFA5, EIF1B, PPP2R1B, CCDC97, ATPAF1, ERMP1, CYB5R1, FANCD2, SYNE2, L2HGDH, TXN2, RCC1L, TERF2IP, TKFC, GUF1, TM9SF2, PWP2, RUFY1, MRPS9, EPS15L1, GUK1, HSDL1, UBL7, CCDC6, PARD3, MED4, MRPL20, INTS13, DGKA, WAC, RFC4, POLR2J, DOHH, PUM1, PTPN6, WDR18, NUBPL, ALDH3A2, NCAPG2, SACM1L, SCARB2, RPA3, RRM2, TBK1, RAD23A, TRAPPC8, DICER1, TGOLN2, APOOL, DCTPP1, DAAM1, APH1A, NDUFA9, CHD1L, AGL, CALU, ATP5MG, NUP62, SMARCC1, DOCK1, NUF2, NCAPD2, DNMT1, PLEC, PHLDB1, SELENOO, HTT, MPP7, TP63, ANAPC7, PTPRZ1, NES, MTG1, DARS2, SMU1, BAIAP2, AKR1C3, TRIO, MAPK3, CAT, KCNAB2, VPS18, TM9SF3, SMARCA2, TOP2A, STARD10, CD109, BCAM, MRPS35, PACS1, ACTR1B, ETV6, ECE1, MRPL43, RABEP2, TPM2, IGF2R, IQGAP3, CPD, NDUFAF7, TOM1L2, NUCB1, VPS37B, UHRF1, CTSA, ARID2, CDC50A, AP1S1, GLG1, TNS4, NDUFS3, DAPK3, ATAD3B, TAF6, ERH, GOPC, NUDT19, SPC24, HSPBP1, SUMO3, APPL2, TPBG, RAPH1, BID, CLPTM1L, PEDS1, RTF2, SIN3A, SRGAP2, RBM15, PBRM1, PEG10, AASS, TOR1B, METTL13, KIF4A, ZNF787, RACGAP1, PPT1, FAM111A, TBC1D23, MRPL13, SLC12A7, ELMOD2, HGS, CD99, MED22, DIS3L2, NUP188, NFATC2IP, WDR82, MAZ, FRMD6, PPP1R14B, RNF20, MRPL45, ACADS, TRIP11, KIF11, PFDN4, AUH, FKBP5, NADK2, CUL3, BCS1L, LLGL1, DST, APOBEC3C, MAIP1, TMLHE, PUF60, CDK1, COQ9, MRPS10, SCOC, DBI, SUN2, CERS2, NIPBL, P4HA1, DSC3, PRORP, PIGT, MRPL37, SLC25A3, TOM1, CDC73, NOB1, SLC12A2, KEAP1, PCSK9, MFN1, AHR, ORC3, ASMTL, GOLM1, WLS, ATRX, HEXIM1, VANGL1, GEMIN4, KIF1B, MRPL9, GPATCH8, EIF2B4, SUDS3, PRKD2, MCCC1, WRNIP1, CD59, NDUFS1, FAT1, WDHD1, GLB1, USP16, CDK5RAP1, ECT2, ABCD1, RPP38, TMTC3, PRIM1, SMARCE1, NDUFA10, GTF3C1, LIPA, CRTAP, UNG, EEFSEC, POF1B, VMP1, HIRIP3, TOP2B, DNAJC8, NAA38, TACC3, FILIP1L, DAB2, RRAGA, PDCD4, CPSF1, UQCRH, TPX2, PPP4R2, ASH2L, MRPL15, DHX57, TRAFD1, MCCC2, SYAP1, FUT8, MSMO1, MRPS23, BRAT1, ANLN, PHAX, PPM1A, ATP6V1C1, PIGK, ITGB5, TIAL1, GADD45GIP1, MRPS24, CHAMP1, MRPS5, PBXIP1, RXRA, SRC, SH3GLB2, BLOC1S3, ANK1, PTPN9, HARS2, XAB2, ENDOD1, ARL6IP1, CKAP2, BCLAF1, FRRS1, RASAL2, MBP, ARL15, EVPL, HIBCH, MKI67, SUGP1, TRMT112, ACOT9, TST, VPS33A, PRPF39, TMX4, PGAM5, AP1B1, POLR2L, SDHB, MRPS7, NDUFA12, CDK4, CPSF2, DNAJC13, LRP1, MEF2A, AKAP9, ALCAM, UHRF2, PRKACA, DNPEP, TELO2, ARL2BP, GRSF1, STK38, ATP13A1, SBNO1, AP3M1, SKIC3, DDX23, IPO8, ABI2, SDC1, NMRAL1, DCAF1, AIFM1, SDHD, TFAM, VPS16, OXA1L, ADAM10, PARP4, DNAJC9, HINT2, SULF2, FASTKD5, TIMM29, MRPL57, BCKDK, SKP1, C8orf82, TPP1, USP19, BAZ1A, LGALS8, CLUH, ESF1, CLU, LRRC41, GATD3, NDUFB5, PYCARD, ARHGAP18, MAX, SHTN1, PEX19, INTS9, PATJ, PTRH1, DAP3, POLDIP2, MAPKAPK2, RCL1, HSPB8, MED23, HDGFL2, ITM2B, MAVS, PAK4, WDR33, PCYT1B, DHTKD1, PLCH2, CRIPT, PLBD1, EFCAB14, GHITM, CASTOR2, ACSF3, WDR91, MAN1B1, FAHD2A, TMEM59, MED24, FASTKD2, WDR59, DUS3L, LRRFIP2, SPTLC1, PLEKHG3, MRPL47, ZNF385A, ECH1, HNRNPH2, AFF4, LZIC, STX4, QSOX2, MAU2, MTMR1, PTPRF, PRC1, IFI30, SMARCD2, ASF1B, LAMA5, CASP2, TEAD1, PDHX, NDUFS2, NUSAP1

Column: 41420_2025_2382_MOESM3_ESM.xlsx-up-_and_down-regulated_proteins-Gene_ID_1
Genes (99): WARS1, JPT2, ARFGAP3, HSPA5, F3, LAMC2, FKBP14, GOLGA3, LAMB3, TPT1, IFIT3, SEC24D, DCTN2, VPS26A, MAP1LC3B, MGAT2, CDC42SE1, AGR2, ASNS, CPNE3, SEC61B, MT2A, TYMP, OASL, DDX60, HYOU1, ARHGEF2, RND3, SQSTM1, SH3KBP1, ANXA3, CSTB, FMNL2, ARL8B, ZNFX1, DTX3L, TIMP1, SAMD9, RNF149, FOSL1, FST, CNBP, HERC5, C1QBP, RIGI, NIBAN1, HMGN1, OAS1, IFIT2, HMGN2, CRIP1, PTGS2, HSPA13, IFIH1, C1orf116, STAT1, OAS3, ISG20, RPL22, IMPA1, UPP1, SPRR1B, IGFBP6, CTTN, ANXA11, THBS1, SPRR1A, PARP14, OAS2, SLFN5, TUFT1, MCL1, HELZ2, NPM1, AGFG1, SQLE, PDLIM7, IFRD1, H1-10, TNFAIP3, B2M, FNDC3B, TMEM263, JAK1, JAG1, GABARAPL1, ANXA4, REEP5, CEBPB, IFIT1, MX2, RSAD2, RPS28, CCPG1, LCN2, MX1, ISG15, ARPC5L, TMSB10
